Gene lists read by software from the paper's tables and supplementary files (Rummagene). Names were converted to human gene symbols, whatever the organism studied; row order is not kept.

Genes (27): ALAS2, CAT, COX4I1, CYP24A1, CYP26A1, DDX18, ETNPPL, HBE1, HDAC1, ISCA1, MAX, MB, MTA2, P4HB, PDIA3, PDIA4, PDIA6, PGRMC1, PGRMC2, RRM1, SEMA3D, SH3BGRL3, SLC40A1, SNRNP70, TP53, TXN, TXNDC5
Column: 1471-2164-14-896.pdf-4-Human_homolog

Paper: PMC3890587
